Gene lists read by software from the paper's tables and supplementary files (Rummagene). Names were converted to human gene symbols, whatever the organism studied; row order is not kept.

Genes (1288): RRAD PPP1R14A PRPF8 ANXA4 NIBAN1 PGLYRP1 C8G SSH3 SNRPF EIF2S2 CPXM1 CPN1 KERA HNRNPF APOH RPL39 PPP1R8 CGNL1 SRSF5 NFKB1 SLC35F6 NEXN NUDC MGST3 VAMP3 HNRNPH2 NPM3 CRIP2 ITGA1 NIBAN2 LIMD1 MMGT1 TSLIG3A CNRIP1 TIPRL RIGI DHX15 USP9X CD34 SPRYD4 C1QTNF2 TBCA SH3GL1 PGM1 ALAD COPZ2 DOCK1 IFIT3 ARHGAP4 MRPL38 HNRNPM BORCS6 SNCG FNTB MZB1 FGB DUSP3 CZIB GMFB CYC1 PSMC6 GLO1 SPON1 DNAJA1 TAOK3 NDUFB8 AKAP12 PRDX6 TIMM8A SCARF2 TF TXNDC12 BCL7C ACAA2 KCTD12 CSTF1 NAGLU HINT1 PLEC THSD4 BTF3 CFL2 IGBP1 ANP32E TPPP3 CLIC4 STAT2 APRT SNX12 HNRNPK CTSD FSCN1 SYMPK MGAM GLRX5 CKAP4 SRSF9 TFAM EGLN1 RPS19 QARS1 IGFBP6 NHERF2 PDLIM7 GJA5 ARHGEF10 FGFBP3 FARP2 CDC42 TXLNA CPN2 POLR2I MPHOSPH8 REXO2 MBOAT7 COL5A1 SNX8 NCBP2 ANK1 DNAJB1 COL3A1 NUDCD2 PITHD1 HNRNPH1 BANF1 YWHAE PRKAA1 C1QTNF6 NCK2 NANS RPS6 CPNE1 GCLM KHDRBS1 CYGB RHAG LAMA5 PSMB9 GSDMD ARF4 SNTB2 UBE2Z RNMT DNAJA2 RBBP9 PFDN6 CAVIN2 ELOB SGCD HDGF S100A4 LMNB1 PI16 LAMTOR2 MYH11 EFHD2 DDT CAMK2G TPP1 FABP5 ADO PSMA5 CILP2 NPLOC4 TMA7 EIF5 CAT MAP1LC3A ARPC1A OSBP THY1 GORASP2 FN3KRP NEK9 PGAM5 U2AF2 PRKCA ETHE1 LRRC57 RPA3 SELENOH CTSZ TNNC1 DNM2 COX5B FUCA1 EHD4 STAR PGLS NDUFV1 TXNDC5 CHAD RPL30 ITGBL1 CLTB AHNAK PWP1 EIF3C SYNPO GRHPR PELO CD93 DAP BAG2 BIN2 OLFML1 SFPQ ROR2 SPTB VDAC1 EIF2S1 RRAGC BAG3 LTBP4 PABPN1 GGCT FILIP1 SOD3 PTGFRN GLRX PGP ABLIM1 SORD PGM2L1 PGK2 LMOD1 LIX1L PUDP AGRN COX7A1 PSMD14 BGN TNS2 POLR2B PARK7 OLFML3 COL4A3 ACLY UBE2O VAMP8 CAP1 ARF6 COL18A1 HPRT1 HDHD3 TIMM10 THBS1 NDUFS6 UQCRFS1 NDUFA5 RPL37A RPL6 PPP1R11 RAI14 WDR1 NDUFS3 ACADL APPL1 PPP1R18 MLST8 PPCS PHPT1 AK4 POLR2M LSM4 HAMP LSM12 STRAP SEC31A PFKL GPX7 TXNDC9 FAH P2RX4 MT-ND5 ZNF428 RHOB RCN1 UBE2M ANKMY2 NDUFA10 SH3BGRL SORBS3 DHRS11 NIT2 TBCB GNPDA1 LMAN2 CLEC3B TUBA1A SPCS2 SRF TNXB LAMA4 SUCLA2 CNPY2 RPSA YWHAG VWA1 ATP6V1C1 HSD17B10 RRAS BMP1 FBN2 PAWR FERMT3 IDH3B CALD1 SUB1 RABL3 RBSN CAVIN1 IGFALS PCDH7 HSP90B1 RPS25 KRT10 MAPRE2 ABHD11 FKBP10 GAMT ALDH18A1 KRT18 TSFM RUVBL1 SURF1 FKBP9 NDUFB10 VASN GNG10 SRSF11 IVD WDR73 KLKB1 SMARCC1 NOAZFP SYPL1 S100A1 MAK16 PPP2R1A POLR2A TRIM47 LRRC47 CCN5 SRSF10 COMMD3 CPXM2 CREG1 SPP2 SNTB1 KRAS AAMDC GTF2F1 TRIM28 HTRA1 STON1 NEDD4 CRTAP BCAS2 PPP1R12C TP53I11 CSTB DYNLT3 RASIP1 RNPS1 MVP RPL26L1 CCDC102A GNB2 LSM2 RBP5 CRABP2 RILPL1 DDX17 CD74 EHD2 ARPC3 H2AC21 S100A8 DDAH2 CFAP36 TOR1AIP1 PGRMC2 AASDHPPT SUOX KRT5 PRPF3 FBLN2 RBX1 RALA SLC4A1 HMCN1 NENF CAD CHMP5 SEPHS1 ENDOG RPS17 RPL36 DBNL STK38L NDUFA2 GLDN NPC2 NDUFB7 SOD1 ADD3 CMBL PTGR3 NOP10 BOLA1 STXBP3 PFN2 HIP1R SEPTIN1 TSPAN18 FNDC3B MXRA7 IL1RN CCDC6 UBR4 POLR1D IL33 RPL11 ATP5F1C RPL26 RIDA ALDH1B1 PLEKHF2 LYVE1 PRDX4 CD55 FAM114A1 H1-10 SNRPG TSC22D2 FEN1 RRBP1 ARPC5L NFATC4 DDI2 SPAG1 MRC2 COL22A1 ATP5IF1 RPL34 NDUFB9 LSM8 SLC4A1AP HABP4 TNFAIP2 ITIH4 TNC C8A CDK6 RNF114 TRMT112 PEAK1 GLB1 NCF1 BDH1 RAE1 PGAM1 SPTAN1 AP1G1 PFDN2 BUD31 VAT1 UGDH TMED4 NUTF2 SNAPIN C1QTNF3 NDUFA13 MAVS UFL1 LAP3 CD63 SRSF3 PCBP1 TPM2 EPX RUFY1 FNDC1 VWF ACTBL2 SNRPA CLIP2 ACTN1 MIF SRSF2 ORM1 ASPN MRGPRF ANXA5 MYH9 L3HYPDH AARSD1 PLXNA4 PACSIN1 HBB HSPB7 HSPG2 PAFAH1B3 ARHGDIB RPS8 DNAJB4 EIF3D PHF5A CYP20A1 SNX3 ARPC5 RAB3GAP1 CDH11 NOTCH3 HECA RPL9 APMAP CSRP1 TRIM56 PCDHGA4 CBR3 SARM1 WIF1 CSPG4 NME1 VCPIP1 PKIG PLIN5 PIN1 RIPK3 ATP6V1F CYCS TMEM106B BYSL PFKP ACTR3 PPBP MAN2B1 P4HA2 GALT YWHAH HEBP2 PRKG1 RHOA CPNE2 RBMX ACBD3 YKT6 FKBP14 HNRNPDL SSR3 GSTM3 AKAP5 TGFB1I1 PSMG3 SCRN3 TUFM TRIM65 MTAP SAP18 FKBP1A GOLIM4 SASH1 TKT NFKBIE H2BC4 LAMB2 SGCB SUSD5 PTMA CA2 CEP170 PPP1R12A FADD TMED10 SPP1 PSMB1 PSIP1 BMP2K SLC12A4 AVEN EZR VARS1 RETN ACACA MLEC CDC42EP4 CHMP2A POGLUT3 WASHC4 TAF15 MOGS NID1 PDXK WDR91 VPS28 LOXL1 GARS1 PDGFRL SUMO3 ASNS PPIB DIAPH1 FGL2 FN1 PTPRC SUGT1 TMED3 GSTA4 FAT4 FILIP1L GET3 NAGK UQCRQ RAB21 HSPB6 GNG12 CCT8 AP1S2 CYP2S1 RUSC2 ATP5PF NUDT3 BLVRB MRI1 PSMC2 GTF3C4 NCOR2 METTL1 MARCKSL1 CHMP4B FMO1 SRM ARPP19 MYOZ2 IGF2BP2 AVIL TMPPE PDCD10 FGG BPGM MIB1 ETF1 PRKAR2B ISG15 PENK PDLIM4 HNMT CCDC124 GSTO1 GORAB NEK7 MARCKS NOLC1 PTRH2 SF3B5 ARHGDIA UBL7 ITGA8 CDR2L BUB3 PTPN1 CLEC14A NUP88 RAB8A SBDS DMD EIF3F ABHD14B MYL4 PLP2 HPX CDH2 DHX9 OMD AMDHD2 SCYL1 GMPR2 CFP CHCHD4 EIF3B RCN2 PCNP SRRT CCL16 CCDC43 PGAM2 U2AF1 CORO1B SF3B4 ABRAXAS2 CCN3 CLINT1 CST3 COL4A5 SF3B1 PDLIM2 CNBP RAB5A SPARC MYOC SEC24D CHCHD7 RPL18 NDUFA12 WWTR1 SFN CWF19L1 SURF6 NHLRC2 MYDGF ANGPTL2 COMP SRPX2 VTN EIF4H RBP4 MAP3K20 CPB2 DTX3 ITIH1 VPS29 P3H1 C1R DIPK2A TRIR PTPN9 CCDC86 SUSD2 SFRP4 NUPR1 S1PR2 IKBIP FASN PPP1R7 CIAO1 SYNPO2 TREML1 NUP62 VHL POGLUT2 SERPINB10 ARL6IP5 AFG3L2 TRADD PHF11 UBE2K ACOT6 GIT1 AHSA1 SPR APOC2 PDCD5 NUP37 HSPA5 COLGALT1 ARL8A IDI1 LYN CWC15 PSPH KRT2 PSMD11 CNN1 GBP1 VPS26B ADAMTSL4 ZDHHC5 COMMD2 APOC3 HAAO SUPT4H1 LRP1B COXFA4 RAB5B CRIM1 GNAQ CRKL DPYSL3 COL6A3 NDUFA7 RPL28 CCAR2 PLPBP BCAP31 GNG7 SLC16A1 DCPS NDUFS4 PREB KCTD8 VAPA BTF3L4 APOB RAB23 ITPKB UAP1L1 ARPC2 VAT1L S100A16 PPIL3 PPIL1 COX7C KIF5B PPP2CA MFAP1 PLCB3 RPL21 GAPDH ADPGK FTH1 CD248 RAB12 KANK2 RPL27 PARP1 CDV3 LDB3 BRK1 DAD1 PEA15 CDKN2C RPL7A GSN ZNF316 HDGFL2 SNTA1 SERPINH1 AKT1S1 WDR82 BPNT2 GOT1 LCP2 IPO5 DENR A2M EIPR1 FLOT1 LXN ZFPL1 ATOX1 VPS37C CCL21 APOA2 HDGFL3 TMSB4X GNG11 TES RARRES2 SORBS1 COX6B1 PCBD2 KRT19 PSMD9 FHL1 RBM3 IMPDH2 CD14 CALR3 PSAP IFIT5 LUM HEXIM1 TGM2 EFHD1 CSTF2T MCRIP1 PSMB7 CHKB GIPC1 PURA POSTN BLMH EMILIN2 S100A12 PCYT1A EMD PLCD1 CYB5R3 NEBL ELAVL1 ZBP1 CTTNBP2NL COL6A6 ANKLE2 ENDOD1 CAV2 TRIM25 LANCL1 PRKRA CCDC80 CASP8 SERPINC1 SEC62 USP24 APOA1 EIF5B WDR13 PLG TBL1XR1 FIS1 DDAH1 GC HNRNPL ATP5ME FKBP7 SSB SEPTIN5 CGREF1 SMARCA5 GPI LSM6 ALDOA MAPK14 HNRNPAB CASC3 RAP2A RBPMS2 ARHGAP10 KPNB1 KCMF1 PPP1R9B GOLM1 FKBP11 SEPTIN7 C1QC ECHS1 NCK1 PTGDS FKBP8 YBX3 RNASE4 LSM14A METAP2 PSMD6 DARS1 DR1 NT5E RBM17 GATD1 APEX1 CAVIN3 CPOX PSMC1 HYI TACC2 SF3B3 GLB1L TLN1 ANXA11 PGM2 DCXR H1-0 FABP3 COX6A1 OGN MACF1 LACTB2 PRPS2 RPS12 RECQL DTD2 ADIRF GPX8 FGA SYAP1 ARMC1 VCAM1 NME3 UQCRB EXOC3 FABP4 SNX2 PLXNB2 PTGS1 NXN PSMB6 ELMO2 DENND2B TFEB MMP9 PSMB2 GAA DCN PDLIM3 MYG1 P3H4 RETSAT GOLGA4 SNX5 VPS18 IGFBP2 POLR2L RECQL5 RPS4X CLIC1 MGAT1 CHMP4A GRWD1 TRIP6 SLC25A24 TCEA1 MCCC1 PDCL DVL3 RPS3A CHERP EIF4B RPS14 SUN1 LTBP1 CLIP1 RAB15 SERPIND1 PTGES COPB1 PSMB4 RPS28 CHCHD2 PSMD7 MXRA8 QNG1 IRF2BP2 FAM180B DHRS7 SNF8 YARS1 COX5A PDPR MRPL12 EIF1 MED4 SLC25A1 NEDD8 PDIA3 SHARPIN RAB14 PCOLCE S100A2 PSMC4 CALHM5 NDUFS5 FNTA SLC25A13 RSU1 OSTF1 LRPAP1 RNF31 COL6A1 PSMA6 PDE12 UPF1 EEF2 NDUFA6 APIP NUDT5 GON7 ARMCX3 CASKIN2 FGL1 KRT1 EEF1AKMT1 DNAJB11 PDLIM1 ILF2 INIP S100A14 SREK1 AMBP LMAN1 GATM PQBP1 NDUFB1 TULP3 CA1 SBSPON FAM151B FTL NGFR LYNX1 PDK2 CSDE1 SPAG8 FDX2 QSOX1 PLXDC1 SELENOS FOXK1 HDLBP PPM1F HYPK HDHD2 CLTA TIMCC TUBB1 CIAPIN1 RPL38 PPID YAP1 ZYX HSPD1 CHMP7 THOC3 GXYLT2 BICD2 PRPH INPP1 RRAGA TNRC6B ARPIN WAS PRELP RIMOC1 RPS9 BAG6 SORBS2 RANGAP1 RPS11 BASP1 STAT6 FGF2 MAPK7 SNRPD1 HDDC2 ITGA3 RPL32 SQSTM1 SELENOM CFD EXOSC4 TTC9C HCFC1 EIF3A ADD1 SNRNP70 PEBP1 MATN4 S100A9 ECI1 SEPTIN4 VIM BAZ1B CDC42EP2 PBXIP1 UNC119B FRZB MECR CHCHD6 ADPRS IRAK4 PTX3 CRK GMPPB ERGIC1 RBM14 SEC61B CD59 PTMS NUP93 TARS1 VPS25 LIMS2 H1-3 PRTN3 PLCG2 MESD GRB2 ACTN4 TIMM13 RTCA DDOST CARHSP1 IRF2BPL RPL23A GPC6 RPL18A ARHGEF17 COA6 ADI1 COX4I2 NDUFA11 SKP1 RPS18 FIBIN UBE2D2 RPS15A NES RPL23 RALB SELENOF CNDP2 PBDC1 RPS16 STK38 TGFBI PCSK1N LRRC17 FCHO2 SPATS2 TRNT1 IGDCC4 AK3 CBX1 MBLAC1 ARPC1B SF3B6 TXNDC17 UBQLN2 ITGA11 HHIPL1 EFNB2 H1-2 EDC4 FBLN1 PSMD8 TARDBP PRDX5 MMP2 MTFR1L CHMP1A LCP1 TOE1 DES DPY30 MT-ATP8 IGFBP5 ERAP1 PRKAR2A CRABP1 RPS27A PALLD PURB LTA4H CNMD LUC7L3 RING1 NUDT9 OTUB1 DUSP28 LBR CIC TBCC SFRP1 UBA1 VSIG4 SRA1 FKBP3 DYNLL1 FKBP4 PTN ATP1B1 SUPT16H PHLDB2 PODN FETUB TM9SF2 PPL ALDH1L2 CNPY4 ZFYVE21 FBXO7 TMED1 COL7A1 HMGN5 JPT1 C1QTNF1 TXNRD1 PCBD1 RPL12 SMU1 COL6A2 C1QTNF5 SMPDL3B PCYOX1L AP2A1 SERPINA1 DCLK1 FMOD HTATSF1 GREM1 CDKN1B COTL1 WDR12 IQGAP1 SLIT3 PLIN4 UBR7
Column: 41598_2025_31690_MOESM5_ESM.xlsx-Pig_protein_ctrl_vs_AAA-Unnamed_1

Paper: PMC12714784
